Paper: PMC12384117
Gene lists read by software from the paper's tables and supplementary files (Rummagene). Names were converted to human gene symbols, whatever the organism studied; row order is not kept.

Column: cimb-47-00625.nxml-Table_1-Gene_or_Genomic_Region
Genes (8): ADAMTS7, APOE, F2, F5, LDLR, MTHFR, PCSK9, SORT1
